Source: Rummagene, which extracts columns of genes from supplementary tables. Genes are given as human symbols even where the study used another organism, and not in the table's order.

Genes (13): ACTG2, APLP2, CLCNKA, DBH, EZR, GTF3C3, KLF8, NDUFV1, NFATC1, NRGN, PLCB2, SDCBP, ULK1
Column: v1.xml-Table_1-Unnamed_1

Paper: PMC2952961
